Paper: PMC10700659
Source: Rummagene, which extracts columns of genes from supplementary tables. Genes are given as human symbols even where the study used another organism, and not in the table's order.

Column: 41598_2023_Article_48653.nxml--CAFs_gene
Caption: We performed univariate Cox analysis on **1**  CAFs-related index in OVANXA2CEBPBCRYABCXCR4DNAJB1FOSL2GZMBIFI27IFNGJUNBLRP1PDGFRARPS19
Genes (13): ANXA2 CEBPB CRYAB CXCR4 DNAJB1 FOSL2 GZMB IFI27 IFNG JUNB LRP1 PDGFRA RPS19
